Paper: PMC1351196
Gene lists read by software from the paper's tables and supplementary files (Rummagene). Names were converted to human gene symbols, whatever the organism studied; row order is not kept.

Column: 1471-2407-6-6.nxml--Gene
Caption: Reverse transcription polymerase chain reaction (RT-PCR) was performed in thin walled PCR tubes with **1**  Sequences of primers used in the RT-PCR experimentsMOSREC8SYCP3SYCP1SPO11STAG3DMC1
Genes (7): SYCP3, REC8, DMC1, SYCP1, SPO11, STAG3, MOS
